Paper: PMC6528548
Gene lists read by software from the paper's tables and supplementary files (Rummagene). Names were converted to human gene symbols, whatever the organism studied; row order is not kept.

Column: medscimonit-25-3425.nxml--Gene_symbol
Caption: into biomarkers that are suggestive of poor prognosis or good prognosis, as shown in **Table 2**  Circular RNAs that can potentially serve as prognostic biomarkers for bladder cancerVANGL1SLAMF6BPTFPRMT5–TFRCMTO1ITCHUBXN7LPAR1FNDC3B
Genes (10): BPTF, FNDC3B, ITCH, LPAR1, MTO1, PRMT5, SLAMF6, TFRC, UBXN7, VANGL1

Column: medscimonit-25-3425.nxml--Target_gene_pathway
Genes (7): CARD10, CDK6, CDKN1B, FGFR2, HPSE, SOX11, VEGFA

Column: medscimonit-25-3425.nxml--Target_gene_protein_pathway
Genes (6): B4GALT3, RAB27A, RUNX2, TCEAL1, TFRC, VANGL1
